Gene lists read by software from the paper's tables and supplementary files (Rummagene). Names were converted to human gene symbols, whatever the organism studied; row order is not kept.

Genes (88): AGO2 ALKBH1 ALKBH2 ALKBH3 ALKBH5 ALYREF CBLL1 CYFIP1 DCP2 DCPS DNMT1 DNMT3A DNMT3B EIF3A EIF3B EIF3D EIF4A1 EIF4E EIF4E1B EIF4E2 EIF4E3 EIF4G3 ELAVL1 FMR1 FTO GEMIN5 HNRNPA2B1 HNRNPC IFIT5 IGF2BP1 IGF2BP2 IGF2BP3 LARP1 LRPPRC LSM1 METTL1 METTL14 METTL16 METTL3 METTL4 METTL5 NCBP1 NCBP2 NCBP2L NCBP3 NOP2 NSUN2 NSUN3 NSUN4 NSUN5 NSUN6 NSUN7 NUDT1 NUDT10 NUDT11 NUDT16 NUDT16L1 NUDT3 NUDT4 NUDT4B PRRC2A RBM15 RBM15B RBMX RRP8 SAMTOR SNUPN TET1 TET2 TET3 TP53 TRDMT1 TRMT10C TRMT6 TRMT61A TRMT61B VIRMA WDR4 WTAP YBX1 YTHDC1 YTHDC2 YTHDF1 YTHDF2 YTHDF3 ZC3H13 ZCCHC4 ZNF217
Column: mmc1.xlsx-Sheet1-RNA_modification_related_genes

Genes (6): AGO2 ALYREF NUDT1 TET2 TRMT61B YTHDF2
Column: mmc2.docx-0-Gene_Symbol; mmc5.xlsx-Sheet2-node1

Genes (5): AGO2 NUDT1 TET2 TRMT61B YTHDF2
Column: mmc3.xlsx-Sheet1-node1

Genes (5): AGO2 ALYREF TET2 TRMT61B YTHDF2
Column: mmc4.docx-0-mRNA

Genes (23): AUH DDX3X DKC1 EIF3D EIF4G1 EIF4G2 FAM120A FKBP4 FMR1 FXR1 MSI2 PRPF8 RBM22 SF3A3 SF3B4 SRSF1 SRSF7 SRSF9 TIA1 TIAL1 U2AF1 UPF1 XRN2
Column: mmc4.docx-0-RBP

Genes (77): ATF3 BATF BCL11A BCL3 BHLHE40 BRD3 BRD4 CDK7 CDK9 CEBPA CEBPB CREB1 CREBBP CTCF E2F1 E2F4 EBF1 EGR1 ELF1 ELK1 EP300 ERG ETS1 FLI1 GABPA GATA1 GATA2 GATA3 HDAC1 HDAC2 JUND KLF1 LMO2 MAX MAZ MED1 MYB MYC NFIC NFYB NRF1 PAX5 PBX3 PML POLR2A POU2F1 RAD21 RELA REST RUNX1 RUNX1T1 RUNX3 SMAD1 SMC3 SP1 SPI1 SRF STAG1 STAT1 STAT3 STAT5A STAT5B TAF1 TAL1 TBP TCF12 TCF3 TCF7L2 TFAP4 TP53 USF1 USF2 VDR YY1 ZBTB33 ZEB1 ZNF143
Column: mmc5.xlsx-Sheet2-node2

Paper: PMC11400967
